Paper: PMC12498121
Source: Rummagene, which extracts columns of genes from supplementary tables. Genes are given as human symbols even where the study used another organism, and not in the table's order.

Column: PCN-79-636-s002.csv--TargetGene
Genes (455): CFL2, LSAMP, ESR1, TMEM120B, CSK, MIER3, TGFB2, RHOB, CBX6, PAGR1, EIF2B2, NEK9, SAMD10, FOXD4L1, PAK5, NHERF2, SPRY4, KIF3A, HIPK3, SCN2B, ZMAT3, NFIC, CDKN1A, MSANTD2, ANTXR2, SLITRK5, GDAP1L1, SPRY3, NAPB, SH3KBP1, NOVA2, RGMA, VPS37C, ABI2, USP8, ZNF117, ACSL4, PDHX, DMD, SYNGR1, VGLL4, MBNL3, RNF111, PKNOX2, ZDHHC21, WDR45B, ZDHHC9, TMEM167A, NUP54, CAMK1D, DICER1, CD164, WEE1, CD300E, PRUNE2, ARPP19, FXR1, ZBTB20, PHLDA3, PTGFRN, SIGLEC15, ZNF268, GK5, SATB2, RAF1, CCSER2, TSKU, HIF1A, B3GALNT2, ACBD5, AKIRIN1, CADM2, MAPK1, IVNS1ABP, RAP1B, BEND3, ZFP36L1, RNF216, LGSN, OTUD7B, CAPZB, RNF24, MKNK2, SUSD6, SH3PXD2A, TMEM248, BRWD3, FURIN, TAB2, ALDOA, ELL2, NEURL1, CD86, MDM2, FBLN5, SLC12A7, MGAT5, TAF4, NTSR1, TMEM184A, MAGEA12, CACNA2D3, EREG, VPS33A, DLG5, MAVS, PNKD, ANKRD52, FLOT1, ATXN1, USP32, ELAVL3, SPOP, UBR7, DPF3, PIK3CD, MTMR6, CBFB, SLC10A6, TNFAIP3, RAB11B, FSCN1, ZNF415, TGFBR1, TMCO1, TOPBP1, BAMBI, FRYL, FRMD3, SESN3, GRID1, PGM2L1, IFFO2, DOHH, TMEM64, WSCD2, CLOCK, BLCAP, PRR12, DBN1, SH3TC2, ASCL1, FOXK1, DPF1, PPP1R9B, SLC35F6, UBE2G1, MECP2, INMT, ZNF195, COTL1, SATB1, PPP2R5E, EFNB1, ZNF611, ADPRH, VKORC1, ZNF208, DCBLD2, RGMB, MNT, GGCX, ZNF584, ANKRD45, ARHGDIA, RAB1A, SERTAD2, SOS1, SOX6, BMP3, ERBB2, ADRB1, TGFBR3L, BNIP3, ACSM2A, PIK3R3, SCAMP4, C20orf96, ITGA3, VPS26B, STK17A, PODXL, PIP4P1, CCNK, MAP3K11, NCOR2, SLC6A8, TNS1, EPS15, DESI1, C2orf42, NECTIN1, RNF167, NRN1, PPP3CA, USP46, PRICKLE1, MYH14, NAA50, SRSF2, POLDIP2, STX1A, CAMSAP2, MORC4, CASTOR2, HOMER1, MC2R, FOXP4, WDR1, IRGQ, INO80D, SMAD2, KDM6B, ZNF701, ZNF644, MYO6, N4BP1, CALHM5, PLEKHA6, ECE1, PROM1, PATL1, EOGT, TMTC1, SNX17, AGPAT1, NPTXR, SETD1A, FOXD4, ARMC8, RAP1A, ELOVL5, SERINC3, BCL9L, ARHGAP12, GRSF1, DENND6A, CCNL1, SHOX, GRM3, ELFN2, ZDHHC7, SLC9A6, TRAT1, CNOT6, CAPRIN2, MEF2A, CAMSAP1, ARC, FBXO48, RGL1, PCDH10, PAK4, NAV2, KAT7, TSLIG3A, DSEL, TRIM33, RAD51B, PFN2, PPP1R11, STOX2, ZFYVE26, ITCH, TNPO1, BTBD7, FBXO8, ETS1, IQSEC3, ZNF680, KCNK6, PRICKLE2, IKZF3, MINK1, KLF5, MMGT1, DUSP4, ARAP2, ENPP5, AGO1, CBS, SMARCE1, ADGRL1, DDX3X, DUSP6, PLAGL2, SENP5, CCL16, CREBRF, MCMBP, ZBTB43, SPATA2, PMEPA1, FOXD4L5, GPATCH11, STAT5A, PRDM10, CACNG8, CDK7, SECISBP2L, HIF1AN, ITGB8, ZNF440, UBE2D3, ENPP2, PUM2, ZNF217, RELN, NEDD9, ANKRD28, TNPO2, LATS2, ZDHHC22, TUBG1, ZNF468, ZNF557, CCND1, PKNOX1, LPP, SNRK, PRKAA1, ASAH2B, CTNND1, SGK1, MEX3A, SEL1L, SEMA4C, BICDL1, NGFR, EMX2, ZNF367, RFT1, SKIL, ZIK1, HOXC4, STK35, ACTG1, BTG1, PIK3CA, DCX, NDST1, NLGN4X, KHSRP, ADAMTS5, SYDE2, ZNF544, PRDM2, SET, PSAT1, RASSF2, PDE7A, KBTBD11, ANKRD40, AP5Z1, FLI1, IL5RA, SLC1A2, NACC1, PARP1, IGSF8, PNMA2, FZD6, PAQR8, PXN, GRAMD1B, NF2, HECW2, TTYH3, RREB1, ZNF90, PLA2G7, ATG14, PDIA5, RAP2C, EPN2, UGCG, PLXND1, JAZF1, BCL2L1, CLIP1, ZMYND11, PPTC7, PITPNM3, BMI1, RBMS2, RAB5B, LAMC1, GSKIP, PNPLA2, CLDND1, ERBB4, SCML2, NFIB, LYRM2, UBL3, NFIX, PARP11, FOXP1, PTBP3, KLHL11, TNFRSF11A, CCNA2, HIC1, LZIC, SLC5A12, ARF6, KCNJ2, TMEM63C, ARL15, ATP2A3, PDGFA, PPP6R1, FBXL16, MGAT5B, CSRP2, RACGAP1, SRGAP1, PTEN, PLCL1, TMC5, LIN9, DDX6, IGFBP5, DCUN1D3, KRAS, KLC2, MYORG, KIF13A, PARD3B, PIGR, SOCS1, GIGYF1, PDE4D, PHYHIP, BBX, ATXN7, UBE2A, SHCBP1, YWHAZ, ZNF594, WDR82, TPPP, ZNF439, AHDC1, CDK17, SBF2, ZNF385A, RBPJ, E2F8, NEURL1B, CAMKV, BCL2L13, YES1, SREBF2, AKR7A2
